Gene lists read by software from the paper's tables and supplementary files (Rummagene). Names were converted to human gene symbols, whatever the organism studied; row order is not kept.

Genes (14): LIPF, ATP4A, MUC5AC, CCK, LEP, PGC, GAST, TFF1, MLNR, POMC, PYY, ATP4B, MBOAT4, NPY
Column: 12864_2018_Article_4570.nxml--Function
Caption: human stomach that were previously identified through transcriptomic profiling of the human gastrointestinal tract [**2**]  Presence (+) and absence (−) of genes related to stomach function and appetite regulation ballan wrasseStomach functionATP4AATP4BGASTLIPFTFF1PGCMUC5ACGIFApetite regulationGHRSMBOAT4MNLMLNRPYYCCKNPYPOMCLEP

Genes (180): PLA2G3, OGN, CSMD3, MTTP, TMPO, SATB1, CSK, SEC16B, FLII, RABAC1, GADD45A, RER1, DLST, CD163L1, RAP1GAP2, ETFA, IL3RA, CNDP2, CUTC, PCK1, PIR, PBX3, TNFAIP6, RAB32, NMI, GREM2, RIN3, SLC6A13, C7, DMBT1, MGAT2, PRTFDC1, MPST, AFG3L2, RASGRP1, PRR12, TRIM2, ARHGAP24, KIF2A, TIMM17A, SLC43A3, SPRYD7, SHMT2, SLC28A1, SEC24C, ATP5PB, AGFG1, OCLN, RAB6A, SAMD8, CALU, COPE, SEC24A, RAB11FIP2, TMC6, ATP5ME, ATP8B2, HGF, SH3BGRL, SLC4A11, ITPKA, LYL1, CYB561D2, ATP5MG, OLFM4, NOXO1, SDHC, PPP2CA, COPZ1, SLC10A1, RHAG, CKAP4, ASB5, PLA2G12A, HERPUD1, GLDC, HDLBP, ERCC4, ARMC2, CALML4, SYK, TRAF3IP3, HSPA13, SCCPDH, DGKA, MAN1C1, TAF6, GCSH, LIPE, ALG2, CUBN, ABCB11, MPP4, PPA1, AREG, KDELR2, GLIPR2, ADAM19, UTRN, ARHGAP15, ECI2, VIL1, CARD11, CORO1A, MAP3K4, CD22, STX5, STRA6, TSPAN8, WDFY4, BET1, SUCLG2, NCKAP1L, DSP, ADD1, ABLIM3, GNG12, APOBEC2, SSBP3, PGAM1, NRP2, SHBG, EHBP1, PREB, AFF3, USF2, ARF4, PXN, MTA3, EEF1E1, SLC25A22, BCO1, RAD1, MATR3, CSPP1, OXCT1, SEMA4A, TSPAN7, CUZD1, SLC25A16, PARP3, RERE, MCF2L, ZMYND8, DENND6B, PHC3, TTLL11, AP5Z1, PLAAT4, FER, BICRA, SEC24D, NFATC2, HEBP2, SLC10A2, ARL1, SLC18B1, CSRNP3, ZNF438, ZDHHC8, TGDS, POU2AF1, PGM3, B3GLCT, CSDE1, MBD4, IL7R, SLC15A2, CPT1A, TMIGD1, MYO1B, HTATIP2, BAX, SLC1A1, CRADD, RCSD1, CBX4, NCOA3, NOTCH2, MTMR7
Column: 12864_2018_4570_MOESM6_ESM.xlsx-3vs1-gene_symbol
Caption: RNAseq analysis of the four sequential intestinal segments (n = **6**)  The table shows the differentially expressed genes between the different segments. Segment 2 versus (vs) 1, 3 vs 1, 4 vs 1, 3 vs 4 and 3 vs 2. Gene IDs, gene symbol, P-values, P-adjust values and Log2 fold change are given in the table. Expression values are given in the sheet labeled “transcriptome” (XLSX 5003 kb)

Genes (996): MAP3K15, KATNIP, CENPN, ASZ1, BCL2L13, STAT1, POLR3F, CD302, PRR18, ADGRD1, DEPTOR, CCNB2, PCP4, FRMD4B, TTPA, LCLAT1, PSAP, MGARP, TARBP1, TSEN2, ADAMTSL1, MFAP4, ATL1, EPB41L2, F11, FN1, MYO5B, LAMC2, GSAP, CCNA2, DDX49, PDYN, PDIA4, PPAT, PYROXD2, UBE3A, SH3GL3, PRELID3B, SPHK2, NOL9, BLVRB, EPHA5, PWP2, CDH17, NUAK1, LMO7, ADAMTS16, STX3, ACSS3, HABP4, TM4SF5, CHLSN, TPTE2, S100A16, WASHC4, SATB1, ANPEP, FANCE, HIRIP3, PKNOX2, ACACB, DMXL2, SACK1F, DZANK1, HAGHL, SH3TC1, RALGAPB, NET1, PAX9, AGTRAP, CAST, TEX264, RNF128, FOXH1, PIPOX, TMCC3, PRKAR2A, JMJD8, GRK4, OPN3, ARL14, ABHD3, IFI27, ELMOD3, OSBPL6, MARK4, RAB34, INPP4B, CTSA, RTP3, CLN5, ATP6AP1, EMC9, SOAT2, CPVL, MPL, SH3GL1, B4GALT4, STS, PDZK1, PRTFDC1, PPP2R2C, UGP2, ADGRB1, NOP9, ATP6V1D, PDIA3, DAB2, NOA1, INHBB, LTA4H, SLC6A13, SCARB2, TSPAN17, GALNT4, TUBB4B, ZP3, WDR11, MYO6, DNPEP, RBM12B, SMPD1, RAB19, NTN4, ZDHHC14, FABP2, E2F5, HTR4, RAB23, GTSE1, UGT2A1, SMPDL3B, FBXO15, PBDC1, CGNL1, RGS5, TMEM44, APPL2, NEU3, DGKA, GCSH, CCT3, EEF1AKMT1, RBPMS, TMEM171, FREM2, KIF20B, CASK, UBN1, VWA5A, SOD3, MDFI, CRACR2A, COL6A2, GP1BA, TM6SF2, CDC40, GPR4, TBCA, PPP1R13L, ENO1, PRR35, EHD1, ADCY2, DSP, TMPO, GSDME, FLNB, PFKP, SORBS2, PRCP, AKR1D1, SUGCT, MYH7, STAP1, MSI2, MFAP3L, ARL4D, PITPNB, DLK1, MPP3, NT5C1A, SGPL1, ALX3, SLC39A9, SPDEF, MAP3K3, GALE, SCTR, CAMK2A, TAF4, STXBP2, KALRN, ACVR2A, ALOX5, SCARB1, SGK2, SMIM11, G2E3, TYRP1, SPAG1, CUBN, BMP2, SMAD6, CERK, RBP2, MACC1, GSN, CGREF1, PFKM, PFKFB4, TIMM44, CD22, CTSC, APOL3, SFXN1, RIN1, TRPM5, STRA6, BET1, PDCD11, TMC2, AHI1, PFKL, KCNK16, RGL1, SPMIP10, SPTBN5, SHMT1, PKP1, STK11IP, AADAC, TC2N, NOBOX, GALNT18, LDLRAP1, MMD, SLC2A13, BACH1, SORD, HEXB, APCDD1, OSBPL10, HIP1, LAMP2, ACVR2B, BSG, MACF1, DNAJB1, LPL, MBNL1, FAXDC2, NEK10, SMOC1, ARHGEF33, CUX2, PLIN2, DHRS13, HCN4, NPC1, PCYT2, AQP11, METTL27, GDPD5, CD9, VDAC2, ATP6V0C, TRMT6, SLC3A2, FHL3, GAS2L3, GPAM, FKBP6, DDX19B, AGA, CHRNA5, MEP1A, ADORA2A, PDE7A, SACK1B, HSPA4, SLC9B2, SIK2, MROH1, ATP8A1, AQP1, TOP1, ABI3BP, CBLN2, PPARA, CD82, ARHGEF10L, PMP2, QPCT, STK17A, SLMAP, RAB9A, ZAN, PLSCR2, SKI, EIF4A2, CORIN, GATAD2A, INF2, CLASRP, NANOG, MFN2, DPH5, KRT222, VLDLR, AOX1, ATP6V1B2, DNAJB14, MRC1, CA7, AFG2B, USP50, NEU1, SEMA5A, MLPH, GDF9, TMPRSS2, DOK1, MTMR11, CTSS, SLC5A7, MIS18BP1, TTC13, PDC, TMEM229B, GADD45A, ATP6AP2, TNS2, CTH, SYDE2, PITPNM2, AP3B1, CUTC, TYMP, MMP19, KCTD17, SPR, GART, NFKBIZ, CCT8, MS4A12, ALPI, NOP58, COMMD9, CERT1, DDC, ADCY9, MMP13, SIDT2, SLC37A4, ADIPOR2, PLAAT3, ATIC, SLC2A6, GREB1L, AGRN, DEPDC5, GLB1, SLC35F6, CACNA1F, EPHX1, NETO2, WBP2, PPARGC1A, ALDH3A2, ANXA2, DLGAP4, DNAJA2, SVIL, ITFG2, ATP6V1E1, HSD17B14, SYPL1, MYH10, HK1, CACNB2, AADAT, LAMB3, FLCN, ADSL, ACAD9, DNAJB11, RASEF, FETUB, TAGLN3, MARCKS, FBXL3, PIN1, MAPK7, RPS6KA5, RASGRP1, ASTL, TUB, LRRC31, ELAPOR2, NIPAL2, SLC4A2, SGSH, SLC24A2, TENT5A, FER1L6, ACSS2, F3, WLS, LRRC8E, CDK2AP1, CCN1, SPATA2, NAGA, NSF, NSUN5, GP2, OSBPL9, SERPINF2, HPCAL1, BTG1, ARHGAP17, REEP1, SAT2, AGPAT4, GFOD2, PPL, TCN2, RAB32, VPS26C, PLA2G12B, CLIC4, SLC13A4, ITPK1, SLC2A5, MAP1LC3C, GPR153, SPIC, ZP2, AHNAK, PTGS1, HSBP1, SEZ6, POSTN, GALNT10, ATP6V1A, COASY, COMMD10, RAB17, PTPN13, RAB3IL1, ANO9, SOST, NPHP4, GLG1, SPTBN1, LPAR1, PAPSS2, ERMN, GNA14, ASPH, TOP2A, AGPAT1, DCAF1, SYT7, RASGEF1C, SLC35H1, DDX27, ACSL1, CDKN1B, OPRM1, PPP2CA, PPP1R2, PPP1R21, VWDE, BCAP29, HPS5, SLC7A2, SLC31A2, CSGALNACT1, FNDC3A, MANBA, EXOC1, AFF4, RDH8, PIK3R1, GPR39, BLOC1S6, PPM1L, CALCA, CNTN2, RENBP, APOB, SAT1, CYP2J2, PEBP1, GGH, NMNAT1, CSMD3, NOXO1, CPO, SCG5, FDX1, GDF5, CDC20, SNX27, TMPRSS9, TSPAN33, TRIM35, PABPN1L, ASIP, SIVA1, NUCB2, TSPAN3, SLC22A13, ZP4, MPRIP, EXOC6, SLC5A1, PCDH11X, SMCR8, FABP6, SHROOM2, DOCK9, ACOD1, RASA3, ABCC4, SFT2D2, SERPINB1, ZNF234, SLC18A1, AP3D1, PRKACA, SNX22, SERINC3, HEATR3, GPR63, FNIP1, UTRN, CD36, SNTB1, CHD4, SLC6A8, DPT, ITGA2, WNT5A, EPB41L5, SH3BP5, PPM1B, MRM1, HEBP2, SGPP2, GALNT12, GUCA2A, FHIP1A, CARMIL1, AJUBA, IDH1, IQGAP1, ADCY6, VPS33A, FRRS1, CYP1B1, ADD1, CD2AP, CFAP43, COMMD5, TMEM184C, H2AC1, C1orf21, CLTA, PANK4, CCDC93, APOA1, PLLP, CLSTN1, NR5A2, GIMAP5, REPS1, MGAT5B, TREH, VIL1, DEF8, CDC6, SYTL1, PDE4DIP, MYO18A, H2AZ1, GTF2F2, ATP7A, RASGRP2, RAB25, ENPP1, IKBKB, GPR17, FTCDNL1, NLRC3, CTSB, MMEL1, C2CD2, ANKRD28, OXCT1, CHRND, SFRP2, ARFRP1, PSTPIP2, DBNL, CA6, WDR20, ULK1, NUDC, SLC2A1, GLYATL2, SLC6A4, COX5A, UBL3, LRRK2, CLDN34, STIMATE, VPS11, SNX29, RBM4B, TSPEAR, MLH3, DRD4, APOA4, RACGAP1, EVPL, OSTM1, B3GNT7, XPNPEP2, PUDP, NFATC3, CTNS, TOM1, PIMREG, TBXAS1, OR10J4, ROCK2, ACO1, SYNGR2, MRPL11, SPG11, FUCA1, DGAT2, SLC26A5, REEP5, MCF2L, DPP7, THOP1, TK1, SNX24, CCDC107, ELAPOR1, KIAA1328, VAPB, SLC2A2, PRKCA, APMAP, BTBD7, EPB41L4B, OSR2, TMEM14A, CRHBP, DDX56, SLC2A9, ATP7B, GLDC, SLC8A1, TM4SF1, PFKFB3, GRAMD1C, CERS5, PSIP1, MUC19, ZCCHC9, GOT1, MUC17, COX17, PSPH, FCGBP, RANBP1, ABCD2, BAHD1, ORC1, MOV10L1, CRAT, CYP46A1, EMID1, RAB11FIP1, RAB6A, TIAM2, GMNN, HAUS4, TSPAN7, GYG1, MICALL2, ARLN, FNBP1L, TMEM100, GBA1, MYO3B, MAN2B1, KIFC3, CEP192, RBBP8NL, SNX4, MLXIP, PRC1, PPP3CB, MGAM, PTGER4, CCS, NNT, ANXA1, SLC14A2, AP1B1, ELMOD2, SEL1L3, MIA2, NDFIP2, GTF2A1L, CDR2, CDX1, RASA2, SIPA1L1, ARRDC3, PPFIBP2, KCNK5, TRAPPC4, PLIN3, DNAJC13, SNX1, STX8, PLA2G3, SGPP1, GSTO1, PPP1R3D, FAM110C, SEC24D, LAMTOR1, PPIA, C9orf72, BCR, RBFOX3, TBC1D13, KLHL8, ATXN7L2, PLEKHG5, SEC14L1, KIF20A, WDR41, GDPD1, RNF13, AK3, KCNN2, SNX6, ATL3, SLC15A1, ATP6V1H, OGDH, SNX8, ZDHHC21, ATOH1, URB2, BTC, MORN3, ADAMTS14, B3GNT2, TOB1, ERBB3, EEF2, HDAC10, SMTN, S100P, SHMT2, GEMIN6, NT5C2, PIKFYVE, DYRK2, IFI44L, H2AX, TBC1D2, CKAP5, INA, ACOT7, P4HB, HIF1A, TBC1D9B, ACOT1, ELOVL1, ABCB1, ADGRD2, ARHGAP21, NR0B2, ACE, PLBD2, HS3ST2, DNMT3B, IBTK, SLC1A1, USP2, CA4, MUC12, GADD45B, FKBP2, CA5B, APBB3, MALRD1, TAF10, JAKMIP2, ABCG5, CTNNB1, WDR7, NPEPL1, OPLAH, GHR, LARP6, SAMD13, POLR1B, MFSD11, PAK1IP1, DAPK3, SNRPB, MTTP, NUP37, ENPP7, AP3M2, IDH2, MYO1B, GNE, NEK2, IP6K2, HIPK3, PIK3R3, SLC25A22, SFSWAP, PGAM1, HS3ST3B1, VPS13C, NASP, TRPM6, KLHL9, GCNA, FGFRL1, TUBA1C, GREM2, FGD6, PAICS, TMEM184B, PTPN3, CRBN, EXOC3, HPS4, BLOC1S1, ACTN2, DDR1, CLTC, ATP6V0B, RPP30, BUB1, POLR3B, SLC17A5, LCT, SREBF1, PCK1, HES6, MEST, TRERF1, TMEM63B, PRSS12, SPARC, SCEL, SCCPDH, AMN, AFDN, PLEKHG3, FBP1, IL17RD, LMAN2L, VMA12, RGMB, TBC1D4, ST6GALNAC2, SLC22A2, CPT1A, KLHDC1, NLRP3, CRACDL, COX8A, RAB3A, ADGRG4, DPP10, DKC1, PRODH, PCYT1B, ENAH, BBLN, ABLIM1, EHBP1L1, SCP2, CD151, MTMR6, RAB39B, FUT8, ARSB, PRKCD, EXOC3L2, NELFCD, CYLD, LAMA3, RAP1GAP2, DPP3, COL14A1, DHRS12, SLC35G1, GOLIM4, TNFAIP2, GAB1, DENND2A, GUCY2C, F2, SLC27A4, NF2, SLC25A10, GRINA, ADAP1, LRP5, TNIP1, KEAP1, FGD3, PLCXD1, BMS1, PLCD1, CLXN, SLC25A6, RAP1GAP, EIF3B, CD38, SLC1A4, DNAI4, SHD, HEPHL1, PDSS1, PHETA1, GRN, PGD, A1CF, HEBP1, GAL3ST1, LRRC10B, HHIPL1, SHF, PRKAG1, KBTBD11, PDE3B, F2RL2, SCAMP4, SHLD2, NANOS3, TMEM132C, ATP6V0A2, PNPLA6, IFI30, BTG3, RABGEF1, PON2, WDR27, KCNH8, KCNK13, TBCK, TLN2, PSMA2, DDX43, SLC26A11, SCPEP1, VPS41, ACOX1, ATP6V1G1, INPP1, MPST, SYCP2L, PARN, LMX1B, FOLR2, SLC44A1, MTHFD2, SLC1A7, GALT, PRKCSH, SLC31A1, F10, RASD2, PCDH1, BCO1, COMMD2
Column: 12864_2018_4570_MOESM6_ESM.xlsx-3vs4-gene_symbol

Paper: PMC5840709
